Paper: PMC10117849
Gene lists read by software from the paper's tables and supplementary files (Rummagene). Names were converted to human gene symbols, whatever the organism studied; row order is not kept.

Column: DataSheet_1.docx-3-WSEB_No; DataSheet_1.docx-5-WSEB_Isolate
Caption: online web analysis server, and the details of the sequences submitted are given in **Supplementary Table 1**  Click here for additional data file
Genes (19): FAU, HTR1E, PSMD1, RPS13, RPS15, RPS16, RPS17, RPS18, RPS19, RPS20, RPS21, RPS23, RPS24, RPS25, RPS26, RPS27, RPS28, RPS29, RPS5
